Gene lists read by software from the paper's tables and supplementary files (Rummagene). Names were converted to human gene symbols, whatever the organism studied; row order is not kept.

Genes (74): CLU, KRT34, LAMA4, VCAN, MFAP4, TIMP3, FBLN7, VTN, PODN, SLPI, TGM5, COL11A2, LUM, CTSD, MMP2, LAMC1, CTSZ, COL1A2, CTSH, ECM1, TGM1, TGM3, MATN2, LOX, COL17A1, KRT85, COL5A2, FBLN2, CTSB, FBLN1, LAMB2, LAMA2, MATN4, CTSC, LAMA3, SERPINB2, SERPING1, CCN5, LAMC2, BGN, KRTAP3-1, COL4A2, SERPINC1, HSPG2, ELN, COL6A5, COL5A3, KRT83, NID2, LAMA5, KRTAP2-3, ASPN, CTSV, FMOD, DCN, PLA2G2A, SERPINF2, DPT, OGN, LAMB3, PRELP, HTRA3, FBN1, COL1A1, COL2A1, COL7A1, COL6A6, FBLN5, LAMB1, SERPINA6, FBN2, NID1, HTRA1, KRT75
Column: mmc1.docx-0-Protein
Caption: Supplementary Table 1Fold changes (AUC intensity) between sample groups for all proteins discussed in text. Fold changes < 1 are displayed as negative reciprocals

Paper: PMC7852213
